Paper: PMC7680473
Gene lists read by software from the paper's tables and supplementary files (Rummagene). Names were converted to human gene symbols, whatever the organism studied; row order is not kept.

Column: 40121_2020_331_MOESM1_ESM.docx-0-Gene
Caption: Supplementary file1 (DOCX 15 kb)
Genes (5): TLR4 IL10 PTX3 CD209 CLEC7A
